Paper: PMC3428223
Gene lists read by software from the paper's tables and supplementary files (Rummagene). Names were converted to human gene symbols, whatever the organism studied; row order is not kept.

Column: v1.xml-Table_1-Gene
Genes (12): ABCB1, ACE, CYP3A5, FAS, FASLG, HMOX1, IL10, IL15RA, IL1RN, IL4, IL6, NOS2
